Paper: PMC11326178
Source: Rummagene, which extracts columns of genes from supplementary tables. Genes are given as human symbols even where the study used another organism, and not in the table's order.

Column: media-3.xlsx-splicing_factors_and_splicosome-A1CF
Genes (290): ANKHD1 AQR BCAS2 BUD13 BUD31 C9orf78 CACTIN CASC3 CCAR1 CCDC12 CD2BP2 CDC40 CDC5L CDK10 CELF1 CELF2 CELF3 CELF4 CELF5 CELF6 CHERP CLK1 CLK2 CLK3 CLK4 CNOT4 CPEB1 CPEB2 CPEB3 CPEB4 CRNKL1 CTNNBL1 CWC15 CWC22 CWC25 CWC27 DAZAP1 DDX23 DDX39B DDX41 DDX46 DHX15 DHX16 DHX35 DHX8 EFTUD2 EIF4A3 ELAVL1 ELAVL2 ELAVL3 ELAVL4 ENOX1 ESRP1 ESRP2 ESS2 EWSR1 FAM32A FAM50A FMR1 FRA10AC1 FUS FXR1 FXR2 G3BP1 G3BP2 GEMIN5 GPATCH1 GPKOW HNRNPA0 HNRNPA1 HNRNPAB HNRNPC HNRNPCL1 HNRNPD HNRNPDL HNRNPF HNRNPH1 HNRNPH2 HNRNPH3 HNRNPK HNRNPL HNRNPLL HNRNPM HNRNPR HNRNPU HNRNPUL1 HNRNPUL2 HSPA8 IGF2BP1 IGF2BP2 IGF2BP3 IK ISY1 KCNN4 KHDRBS1 KHDRBS2 KHDRBS3 KHSRP LENG1 LIN28A LSM1 LSM10 LSM11 LSM12 LSM14A LSM14B LSM2 LSM3 LSM4 LSM5 LSM6 LSM7 LSM8 MAGOH MAGOHB MBNL1 MBNL2 MBNL3 MFAP1 MSI1 NAA38 NOSIP NOVA1 NOVA2 NR5A1 PABPC1 PABPC3 PABPC4 PABPC5 PABPN1 PCBP1 PCBP2 PCBP3 PHF5A PLRG1 PPIE PPIG PPIH PPIL1 PPIL2 PPIL3 PPRC1 PPWD1 PQBP1 PRCC PRPF18 PRPF19 PRPF3 PRPF31 PRPF38A PRPF4 PRPF40A PRPF40B PRPF6 PRPF8 PTBP1 PTBP2 PUF60 QKI RAB43 RALY RBFOX1 RBFOX2 RBFOX3 RBM10 RBM11 RBM15 RBM15B RBM17 RBM20 RBM22 RBM23 RBM24 RBM25 RBM28 RBM3 RBM38 RBM39 RBM4 RBM41 RBM42 RBM45 RBM46 RBM47 RBM4B RBM5 RBM6 RBM7 RBM8A RBMS1 RBMS3 RBMX RBMXL1 RBMY1A1 RBMY1B RBMY1D RBMY1E RBMY1F RBMY1J RNF113A SAMD4A SAP18 SART1 SART3 SDE2 SF1 SF3A1 SF3A2 SF3A3 SF3B1 SF3B2 SF3B3 SF3B4 SF3B5 SF3B6 SFPQ SLU7 SMNDC1 SMU1 SNIP1 SNRNP200 SNRNP40 SNRNP70 SNRPA SNRPA1 SNRPB SNRPB2 SNRPC SNRPD1 SNRPD2 SNRPD3 SNRPE SNRPF SNRPG SNRPN SNU13 SNW1 SRP54 SRPK1 SRPK2 SRPK3 SRRM1 SRRM2 SRRM3 SRRM4 SRSF1 SRSF10 SRSF11 SRSF12 SRSF2 SRSF3 SRSF4 SRSF5 SRSF6 SRSF7 SRSF8 SRSF9 STEEP1 SUGP1 SYF2 SYNCRIP TARDBP TFIP11 THRAP3 TIA1 TIAL1 TRA2A TRA2B TUT1 TXNL4A U2AF1 U2AF1L4 U2AF2 U2SURP USP39 WBP11 WBP4 WDR83 WT1 XAB2 YBX1 YBX2 ZC3H10 ZC3H14 ZCRB1 ZMAT2 ZNF638 ZNF830 ZRANB2 ZRSR2

Column: media-3.xlsx-deseq2-gene
Genes (83): ANKHD1 CELF1 CELF4 CELF6 CLK1 CLK2 CLK3 CLK4 CPEB3 DAZAP1 ELAVL2 ELAVL4 ESRP2 FMR1 GEMIN5 HNRNPA0 HNRNPA1 HNRNPAB HNRNPF HNRNPH1 HNRNPH2 HNRNPK HNRNPL HNRNPM HNRNPR HNRNPU HNRNPUL1 IGF2BP1 KHDRBS1 KHSRP PABPC1 PABPN1 PCBP1 PCBP2 PRPF40B PTBP1 PTBP2 RALY RBFOX1 RBFOX2 RBFOX3 RBM10 RBM15 RBM15B RBM17 RBM22 RBM24 RBM25 RBM28 RBM39 RBM41 RBM42 RBM45 RBM5 RBM6 SF3A1 SF3B1 SFPQ SNRNP70 SNRPA SRPK1 SRPK3 SRRM1 SRRM4 SRSF1 SRSF10 SRSF11 SRSF4 SRSF5 SRSF6 SRSF8 TARDBP TIA1 TRA2A TRA2B U2AF1L4 U2AF2 WT1 YBX1 ZC3H10 ZC3H14 ZNF638 ZRANB2

Column: media-4.xlsx-kinases-gene
Genes (150): AAK1 ACTR2 ACVRL1 ADCK2 ALDH18A1 BCKDK BMPR1B CAMK1 CAMK2A CAMK2G CAMK4 CASK CDC42BPA CDK1 CDK10 CDK14 CDK17 CDK19 CDK8 CDKL3 CHKB CLK1 CLK2 CLK3 CLK4 COQ8B CSF1R CSNK1D CSNK1G1 CSNK1G3 CSNK2A2 DCLK2 DGKB DGKG DMPK DYRK2 EEF2K EIF2AK1 EIF2AK4 EPHA5 EPHB1 ETNK2 FASTK FER GALK1 GALK2 GRK2 GRK3 GRK4 GRK5 HIPK3 HK1 IKBKE INSR IRAK1 IRAK4 LMTK3 LRRK2 MAP2K3 MAP2K7 MAP3K10 MAP3K11 MAP3K20 MAP4K3 MAP4K4 MAP4K5 MAPKAPK3 MAPKAPK5 MARK1 MARK3 MAST1 MAST4 MELK MINK1 MKNK1 MKNK2 MOK MTOR MVK MYLK NADK NADK2 NAXD NEK1 NEK11 NEK3 NEK4 NEK6 NEK7 NEK9 NIM1K NLK NPR2 OXSR1 PAK3 PAK4 PAPSS1 PDIK1L PDK1 PDPK1 PEAK1 PHKG1 PHKG2 PI4KB PIK3C2A PINK1 PKD2 PKN2 PNCK PRKCA PRKCI PRKCZ PRKD3 PRKDC PRKX PTK2 PTK2B RIOK3 RIPK1 ROCK2 ROR1 RPS6KA4 RPS6KL1 SCYL3 SMG1 SPEG SRM SRPK1 STK16 STK24 STK25 STK32A STK32B STK33 STK35 STK38 STK40 STRADB TAF1 TAOK1 TLK1 TLK2 TNIK TNK2 TRPM7 TTBK2 TTN ULK3 VRK3 WNK1

Column: media-5.xlsx-ds_cancer_genes-gene
Genes (529): ABCC1 ABI1 ABL2 ACADM ACCS ACHE ADAM23 ADARB1 ADD3 ADGRE5 AFDN AHCTF1 AHCYL1 AHI1 AHRR AKAP13 AKAP8L AKR1B1 AKT2 ALDH18A1 ALX1 APEX1 APTX ARHGAP9 ARID5A ARID5B ARNT ASNS ASXL1 ATF3 ATM AXIN1 BABAM1 BAG1 BANP BAX BCAS3 BCL2L1 BCL2L11 BCL2L12 BECN1 BMPR1B BNC2 BOK BPTF BRD2 BRF1 BRMS1 BRPF1 BTRC CACNA2D3 CAMK2G CAMTA1 CAMTA2 CASP1 CASP8 CBFB CBLB CBX7 CCNDBP1 CD44 CD74 CDC25A CDC25C CDC27 CDC42BPA CDK10 CDK18 CDK4 CDK5 CDKL3 CEACAM1 CENPA CHD9 CHEK2 CHFR CHL1 CIITA CIRBP CIT CLK1 CLK4 CLTCL1 CNOT3 CNTN4 COL11A1 COQ8A CPSF6 CREB5 CREM CRTC2 CSDE1 CTNND1 CTTN CUL2 CUL5 CYLD CYP2D6 DAZAP1 DCLK2 DDB1 DDB2 DDIT3 DDR1 DDX5 DENND2B DHX9 DIABLO DLG1 DMD DMPK DMTF1 DNAJC11 DNMT1 DPH1 DUS3L DYRK2 EEA1 EED EIF3I EIF4G1 ELF2 ELF4 ELN ELP2 ELP3 EMSY EOMES EP400 EPB41 EPHA5 EPS15L1 ERBB2 ERCC1 ERGIC3 ETF1 ETV6 EWSR1 EXOSC2 EXOSC8 EZH2 FANCA FANCE FAT1 FBLN1 FBXL19 FBXO25 FBXO31 FGF11 FGFR1 FGFR2 FGFR3 FGFR4 FIP1L1 FLII FLNB FLYWCH1 FMR1 FN1 FOXN2 FOXP2 FUT8 FYN FYRD1 GAK GATAD2A GGA1 GLI1 GLIS1 GLYR1 GPNMB GPX3 GSTP1 GTF2H1 GTF2IRD1 HAT1 HCFC1 HDAC1 HDAC10 HDAC11 HDAC2 HDAC6 HDAC7 HDAC8 HDAC9 HDGFL2 HINT1 HIPK3 HIRA HJURP HNRNPA1 HNRNPA2B1 HNRNPAB HNRNPH1 HNRNPH3 HNRNPL HNRNPR HSF4 HSP90B1 HTRA2 IKBKB IKBKE ING4 INO80E IRAK4 IRF1 IRF2 IRF3 ITGB4 JAK2 KANK1 KAT6B KAT7 KDM2B KDM6A KDM6B KMT2A KMT2D KNL1 KRIT1 KSR1 KTN1 L3MBTL2 LARP1B LARP7 LCORL LHCGR LIMK2 LMO3 LOXL3 LRP1B LTBP2 LYPD3 MADD MALT1 MAP2 MAP2K7 MAP3K12 MAP3K13 MAP3K14 MAP4 MAP4K3 MAP4K4 MAPK12 MAPK7 MARS1 MAST4 MBD1 MBD6 MBIP MCRS1 MEF2C MEIS1 MGA MIA2 MID1 MIER1 MINK1 MKNK1 MLH1 MLLT10 MNAT1 MOB1A MPPE1 MRE11 MTA3 MTERF1 MTERF4 MUC1 MVK MYB MYD88 NAB2 NACA NAP1L1 NAT10 NAXD NCOA2 NCOR2 NEDD4 NEDD4L NEK8 NF1 NFATC2 NFE2L1 NFIB NFIC NFKB2 NFRKB NLE1 NMT1 NONO NOTCH2 NOTCH3 NPM1 NPM2 NPRL2 NPY1R NR1H3 NR4A2 NTRK2 NUCLEOLIN NUP214 OSBPL3 OTX1 OXSR1 PABPC1L PABPC4 PAK1 PARP2 PARP3 PBRM1 PBX3 PCBP2 PCGF1 PDE4DIP PDSS2 PER2 PGGHG PHACTR4 PHC3 PHF20L1 PHF21A PHF8 PIM2 PKD1 PLAAT2 PLCD1 PLD1 PLEKHA8 PLSCR1 PMEL PML PMS1 PNCK POGZ POLR2G POU2F2 PPARGC1A PPIE PPRC1 PRDX1 PRKAB2 PRKAG1 PRMT7 PRR3 PTGR2 PTK2 PTK2B PTPN12 PTPN13 PUF60 PUM1 PUM2 PXN QKI RAB7A RACK1 RAD51C RAD51D RAD52 RAF1 RALY RARA RARG RASA1 RBCK1 RBM3 RBM33 RBM39 RBM4 RBM41 RBM5 RBMX RBSN RBX1 RFX5 RIGI RIPK1 RMND5B RNF8 ROBO1 RPA2 RPS3 RPS6KA4 RSF1 RSKR RSRP1 RUNX1 RUNX2 RXRB RYK SATB2 SCARB1 SCN3B SCYL1 SCYL2 SDCCAG8 SDHC SEMA4B SEPTIN4 SERPINI2 SETMAR SF1 SH3BP2 SIK3 SIN3B SIRT6 SLC27A1 SLC43A1 SLX4 SMAD3 SMARCA2 SMARCAD1 SMARCC2 SMARCD1 SMARCE1 SNAPC4 SNRNP70 SNRPD2 SNX5 SOX13 SP100 SP3 SPECC1 SPEG SPEN SRGAP3 SRRM1 SRSF3 SRSF6 SS18 SS18L1 SSBP3 SSBP4 STK11 STK32C STK36 STRADA SUPT7L SYNCRIP SYNE1 TACC1 TADA2A TAF1 TARDBP TBX18 TBX20 TCF12 TCF3 TCF4 TCF7L2 TEAD1 TEAD2 TECTA TERT TET2 TFDP2 TFE3 THBS3 TLE4 TMF1 TNC TNFRSF10B TNIK TNRC6A TP53BP1 TP73 TPK1 TRA2A TRIO TRIT1 TRPM7 TRRAP TSC2 TTLL3 TYW5 U2AF1L4 UBE4B UBR7 UCHL5 UHRF2 UPF1 USP15 USP21 USP32 WAC WDR82 WIZ WNK1 WNK3 YBX2 YWHAZ ZBED11 ZBTB21 ZDHHC18 ZDHHC3 ZFP1 ZKSCAN5 ZKSCAN8 ZMYND11 ZMYND8 ZNF177 ZNF195 ZNF287 ZNF346 ZNF385A ZNF385D ZNF395 ZNF410 ZNF433 ZNF44 ZNF451 ZNF512 ZNF514 ZNF618 ZNF638 ZNF652 ZNF692 ZNF707 ZNF75A ZNF778 ZNF827 ZNF846 ZNF875 ZRSR2 ZSCAN2 ZSCAN23 ZSCAN31

Column: media-5.xlsx-intersection_de_ds_crispr-geneSymbol
Genes (20): BCL2L1 CDK4 DDB1 DNMT1 EED EIF3I ETF1 EWSR1 EZH2 FGFR1 FGFR2 HDAC2 JUN KMT2D NACA PBRM1 RAF1 RARA SDHC SRC

Column: NIHPP2024.08.03.606419v2-supplement-6.pdf-6-Gender
Genes (7): CCAR1 FAM50A GPKOW HNRNPU RBM10 RBM3 RBMX

Column: NIHPP2024.08.03.606419v2-supplement-6.pdf-7-Histology
Genes (15): CCAR1 DDX39B FAM50A FUS GPKOW HNRNPU KHSRP PRPF8 PUF60 RBM10 RBM3 RBM39 RBMX SF3B1 SFPQ
